Paper: PMC12317394
Source: Rummagene, which extracts columns of genes from supplementary tables. Genes are given as human symbols even where the study used another organism, and not in the table's order.

Column: CAS-116-2150-s001.xlsx-Table_1-Supplementary_TABLE_S1_Genes_upregulated_in_231Pa_Luc_OCT-2
Genes (27): ADM, BCL2A1, CORO2B, CSF3, DNER, G0S2, GRK5, HAS2, HMGN5, IL11, IL1A, IL1B, INHBA, INSYN2B, ITGB2, KCNK1, KIF7, KYNU, MMP1, MMP3, PID1, PTGS2, RGS2, SASH1, SF3B5, SRGN, TNFRSF10D
